Gene lists read by software from the paper's tables and supplementary files (Rummagene). Names were converted to human gene symbols, whatever the organism studied; row order is not kept.

Genes (13): MCAT OLAH HADHA ACACB ECI2 ELOVL6 MECR ACADSB ACSS2 HACD3 HACD1 OXSM ELOVL1
Column: 12935_2025_3738_MOESM1_ESM.docx-2-Characteristics

Paper: PMC11924791
